Paper: PMC9665902
Gene lists read by software from the paper's tables and supplementary files (Rummagene). Names were converted to human gene symbols, whatever the organism studied; row order is not kept.

Column: JEM_20211628_TableS1.docx-0-Gene
Caption: (Invitrogen) according to the manufacturer’s instructions. SiRNAs used for the screen are described in **Table S1**  lists target sequences of siRNAs used in the siRNA screen  Click here for additional data file
Genes (20): ADRB2, CALCRL, GPR107, ADGRA2, ADGRG6, EDNRB, GPR137, ADGRF5, FZD4, ACKR3, CXCL12, ADGRL4, PTGER4, ADGRG1, FZD8, LPAR6, ADGRL2, SMO, GPR146, GPRC5A
